Source: Rummagene, which extracts columns of genes from supplementary tables. Genes are given as human symbols even where the study used another organism, and not in the table's order.

Genes (8): CD3E, CTSD, EVL, GRN, IRF6, LCP1, LTBR, TRIM36
Column: 13148_2020_Article_907.nxml--Gene_symbol
Caption: set (n = 60), we built a survival model based on eight genes (Table **1**)  Genes used in methylation-based prognostic prediction modelIRF6CTSDGRNLTBRTRIM36EVLCD3ELCP1

Genes (26): ATG12, ATOX1, BLK, BST2, CD14, CEBPD, CFH, CRACR2A, DUSP6, ELMO1, GBP4, GSTP1, HLA-DRB5, IL1RN, KIFAP3, LRRC41, PLA2G6, POLR2K, POLR3A, PPP2R5B, PRKCE, PSAP, RCHY1, RNF19B, SERPINA1, TLR1
Column: 13148_2020_907_MOESM6_ESM.xlsx-Table5-Table_5_Mutually_exclusive_hypermethylated_protein_networks_associated_with_progression-free_survival
Caption: assess the genomic characteristics of our ICB therapy cohort (n = 60; Supplementary Table **1**)  Additional file 6. Supplementary tables

Genes (26): BST2, DUSP6, GHDC, ICAM3, IGF2R, KPNA3, LRRC41, MTOR, NUP43, PIN1, POLR2K, PRKDC, PSAP, PTK2, RELB, RPLP0, SELL, SLAMF6, SLC15A4, STING1, TUBA1B, TYK2, UBE2E3, UBE2G1, UBE2V2, XRCC6
Column: 13148_2020_907_MOESM6_ESM.xlsx-Table5-Unnamed_1
Caption: assess the genomic characteristics of our ICB therapy cohort (n = 60; Supplementary Table **1**)  Additional file 6. Supplementary tables

Paper: PMC7410160
